Paper: PMC10556692
Source: Rummagene, which extracts columns of genes from supplementary tables. Genes are given as human symbols even where the study used another organism, and not in the table's order.

Column: Table_1.xlsx-Table3-Unnamed_1
Caption: Click here for additional data file
Genes (1595): MEOX2 VAX2 DNTT C4BPA PTP4A1 ITGBL1 STAT3 INPP5B TSG101 GUK1 CCNA2 PPP2R5A PDK4 PIP4K2C EEF1G ELOA RIDA MAP3K14 NCK1 C6 HPCAL1 CLK3 DUSP10 FAS DCLK2 CALM3 HOXB6 BRAF TSC22D1 ALOX15 PHB2 PPP2R2B SCAND1 FATE1 TFAP4 SYCE1 ULK2 GALK1 MAPK11 ADSL YWHAE MAGEC2 PPP4C GFAP SMAD5 HSFY1 CCN6 SUMO2 CAB39L PIWIL2 CERT1 NAGK GNB1 STK32C SLCO6A1 PELO SSNA1 HSBP1 RABL6 HTR2B GTF2B COPG2 AKT3 DR1 BRD2 STAU1 NR2E1 SOX15 AMD1 BAD MUSK NRF1 CLK2 WDR46 GRB2 IL24 SSB TYRP1 IMPDH1 DGKA YWHAG BOP1 DDB1 ZNF394 GATAD2A HOXA9 RAD51D CDK8 PDGFRA CSNK1D DAPK1 NDUFV3 PTPN11 CXXC1 RBM28 AIFM2 S100P PRKACG PSME2 PLK1 PYGB ATF5 MAPK3 RPL10 RAD51B RPA2 AMOTL2 KRT8 SCP2 HCLS1 BTRC EXOSC8 FGFR1 MSN PKM BLZF1 HDAC1 STK38 AKAP3 BMPR1B FADD TRAF4 NME7 GADD45G PAK5 LTA4H STRADA NCOA4 CIMAP1A PBX1 RIOK3 PPP4R1 DMRTC2 SDHB BPIFA1 TEK RPS6KB1 CSRNP1 PYCR1 TEX101 NR6A1 MARK3 BRDT BIRC3 RPS15A ILF2 LASP1 SUPT4H1 EPHA2 NAB1 JUNB DKK1 LCK ARRB1 PTPN2 S100A8 CDKN1A TDP2 INA GNG2 PSMB3 TACC1 FMNL2 SSX4B BRSK2 TUBB ODF1 DDB2 HSF1 DRD2 PPP1R2C SH3GL1 GRB10 CMPK1 SBDS ARNT LAMTOR3 RAC2 GNGT2 NAP1L3 INHBA STARD7 TBL1X ISG20 IFT38 TSPY3 TP53RK ALX1 PLD2 CAMKK2 ELF2 GNG3 LYL1 AKT2 CT83 KLF10 CBX5 ZAP70 LNX1 CEACAM1 TFG GCLC CNRIP1 ABI1 RCC2 MAPK13 PIK3R1 AIFM3 RPS27A CCNB1IP1 CDK5 GMEB1 ELOVL4 FH SDHC PCLAF G6PD DNM1L IKBKB RHOB MKNK1 GTF2H2C_2 DUSP14 MAPKAPK3 PITX2 SPART TPBG NEK7 PXK TOM1 CTNNBL1 LY6K IGF2BP1 AKAP4 CNOT2 SRM CITED1 HRAS ATF4 ITK PRCC RALBP1 ZNF398 SUPT20H CBFB SPARC ZNF277 CALU SDCCAG8 PRKACA MYCL DPF2 TAF5L PIK3C3 IFT54 TRAIP CNOT8 HRH2 CST4 LATS1 CHST4 SIK2 WDR45B DNAJA1 KRAS SEPTIN9 EHMT2 HOXB7 SPA17 MLF1 CDK7 CDK16 RPS6KB2 CSTB FANCC CEACAM7 BRD3 PSME1 AGER XYLB EPAS1 SPANXN4 STRADB HSPB9 MYF6 TBX5 MAP4 OIP5 GP2 DNAJB1 HES6 ALPK1 NCOA5 MX1 PPP2R1A NME6 LSM1 GK2 SOD1 CDK11B TNIP1 NR1D2 UQCRC1 TTBK2 SART3 DLX1 UBP1 COPB2 STK17B CAMK1 FN3K SYCP1 FSCN1 GRM3 IKZF3 FZD1 GRB7 ITPK1 ZMYM2 SEPTIN4 RPL5 ROPN1 ZMAT2 STK16 SLA2 STMN1 SGSM3 CDC25C VPS72 MYD88 VIM HTATIP2 TAF9 GPATCH2 SPANXN2 CYP1B1 COPS6 HIPK1 FGFR2 SH3GLB1 MAP3K7 MAGEB2 ABL2 SIVA1 RPL34 ITPKB MPP1 NDRG1 ALOX15B CWC27 PRDX1 SMAD4 EHF PPP2CB VPS45 SPIB SP2 CCNH ALDOA HSPB8 MEIS2 PPP2R2C FOLH1 PMEL NUP50 CDKN2D HOXA1 MYC TAOK3 MDM2 PYGO2 CEBPG NPM1 BMPR2 DKKL1 SAV1 OTOA BRSK1 BUB1 DGUOK GNAO1 ZC4H2 SEPTIN6 PKLR LIPI ASPSCR1 RFK AICDA STK26 PIP4K2B MTCP1 CTNNB1 MYOG NAE1 PIM1 TBK1 GRAP2 CFL1 LUZP4 TOLLIP S100A7 MAP3K6 GNG11 REXO4 WWTR1 KLF12 STKLD1 MAEL USH1C PLAGL2 IRF5 NOL4 MYNN INPP1 PRM1 RRAS RGS5 RPS6KA5 RPL7A BUB1B TSPY2 TRIP11 EZR SH3BGRL3 TDRD3 CT55 LMNA PDCD2L TSC22D4 ILK CCDC110 SSBP4 FOSL2 MAPK14 PHF1 IKBKE CDKN2B AK3 PRKCI SUB1 LZTR1 ESRRG TRIB3 MAZ OVOL1 SCYL3 AK2 PSMD9 CAMK2D TEAD3 COMMD3 HBG1 NR0B2 BCL2L14 MSC PSMB10 IGF2 LEMD1 USP10 SS18L1 CSK FASTK PABPC1 FEN1 FRK ZNF19 CCT5 CASP7 TNK2 CTAG1A SMAD2 CEP43 HNRNPA2B1 NFE2 STK3 EFS TSSK6 H4C9 STAM PPP2R5C BAG3 GAPDH GATA1 IFI16 MYCBPAP ZNF331 CASP10 CKS1B DDX53 THRA PANK3 CRISP2 PRM2 EPCAM SSX3 NEUROD4 CALR IL36RN VAV1 PTGDR CCNA1 PTPN6 MAGEA10 IL1B IRF4 SCFD1 NLK PCK2 SOCS5 XAGE1B CYCS YARS1 CAMKV PAPSS2 GIPC1 PPID SP110 PDK2 CSNK1G2 PPARG PCBP2 KCMF1 SFN EXT1 HDAC4 MAGEC3 ATF2 CASS4 RPL31 FTSJ3 RPL15 APCS MCM5 BCKDK RIPK2 ECI2 CUL5 ZMYND8 PIDD1 NPY5R ZNF169 PSIP1 CDK3 ERCC5 ESR2 RPL11 ZNF37A SEC14L2 BTG3 EPHB4 ULK4 JAK3 GMPS STAP1 TMEM108 PRKAR1A PRKD2 PHF7 GPHN TRAF5 MLPH MAP4K5 CAMK2A DDR1 VPS4A GGPS1 PDE4A MORC1 DMAP1 ELL3 CKB SAGE1 STK11 MAK OSBPL9 IKZF1 GAGE1 HSPD1 CPXCR1 ENTR1 HINFP RPL13A SH2D1A MRTO4 HOPX CSAG2 NR4A2 SORD MECP2 PEBP1 SCMH1 E2F6 SERPINB5 ZKSCAN1 RUNX1T1 CBLC ZNF274 ELK1 LYPD6B DFFA STIP1 FMR1NB RRAS2 MAP3K20 PLAC1 NR2C1 FKBP3 ZSCAN21 CDK1 LIMK2 ZNF136 PDGFRB UBA1 TUBA4A MLANA PHTF1 IP6K1 CCNI S100A9 RPS6KA6 GNB3 ELK3 SECISBP2 TSSK3 ZSCAN16 TRIM37 TK1 NFX1 RAD21 HOMER2 AIFM1 POU2F2 ZNF346 CT45A1 C1orf216 HNF1B MAGEB5 RORC CASP9 NME8 CERS2 FAF1 MRPL55 MRPS26 YTHDF2 CTTN PAX5 AK7 MAGEB4 IFITM1 ZSCAN26 CALM2 ATIC NFIB FAM133A RHOXF2 CIDEC ERBB3 BCR NF2 CEP55 HMGN5 AXIN1 VPS54 PTRH1 LMO2 RBM6 PRDM4 PRELID1 COX6C TDRKH IP6K2 CT47A1 ZNF3 NUF2 ACVR1 TARDBP ATF3 AKT1 PKMYT1 TGIF1 KIF9 SCEL NR3C1 AAK1 LIMS1 ARMC3 ANKRD45 APPL1 CAMK2B CDK10 PIM2 RUVBL1 DDX43 PRAME RTF2 RBM7 NFIL3 TGFBR2 TADA3 RPS6KL1 TUBGCP3 DYRK4 TCEAL1 C1D RHOT2 SUCLA2 MEIS3 EXOSC10 PRPS2 PCBD1 MAPK7 MAP4K3 DYRK3 BMP7 TRIB2 CPA4 CAGE1 PTK6 ANXA11 TSPY1 PLEKHA5 ZNF444 BIRC7 KCNIP3 POLR2I NLRP2 CDK14 CCDC183 POTEE GMEB2 MLKL CARD9 SOCS2 SGO1 NTPCR FLI1 HCFC2 PATZ1 HSPE1 SCGB1D2 EEF2K HDAC3 PFKP ARL1 TFCP2 TBCB DDX55 DXO TRAF1 CASP1 HEXIM1 OLIG3 IL37 BATF MAPK6 ADAM29 PKNOX1 FANCG CTCFL CA4 GAS7 BAG4 SOCS3 COX6B2 DUSP11 ABCF1 REG3A RNF7 THUMPD1 NFE2L2 L3MBTL2 RBM46 RAD23B AK1 HRH1 TGIF2 USF1 FIP1L1 PASD1 CBLL2 PRKRA SOD2 RPL22 MED16 GATA3 GNG4 SSX7 FTH1 RPL30 NR2E3 GOT1 PDCD5 ZNF35 MED24 PDK1 MAL ZNHIT3 AMT TCEA2 NHLH1 ACTR2 MTERF1 SQSTM1 PLK2 FOXR2 GK PAGE2B CKM TYR APEX1 HSPA5 HK2 ERCC2 NAP1L1 IMP3 GET3 MEF2A RPL27A CDH19 IDI1 SMARCE1 RXRB STAM2 SRPX2 DNMT3L LEF1 PRKAA1 AARS1 TP73 CTSE PACSIN3 PDCD6 PIN1 BID CDO1 GAS2 LDB2 SPMAP2 CDC20 DPPA2 CALML4 MLLT3 UTP14A RHOA SSX2B KLHL12 VGLL1 DBNL POU2AF1 PSME3 GNAI3 FOXN2 IL13RA2 PTP4A3 BRD8 RAD23A ATP5F1B CA9 GRK2 LY86 JADE1 SPACA3 PHLDA1 NRIP3 TSGA10 ENO1 RHOH TPM3 STK25 NKX2-5 CASP6 MARK4 VRK3 TBPL1 BANK1 DMRTB1 BUD31 RET OAS2 RPL10A KAT2A NRAS HOOK1 PDCL3 CCND2 TFCP2L1 CRYAB PRKCZ FOSL1 PTK2 NR1I2 ZMAT3 PRKACB HAGH NUBP2 DDIT3 USF2 MAP3K2 ELF1 BMX NUCB1 RPS6KA3 BIRC5 ZSCAN31 RABEP1 DDX5 ZNF449 PPP1R14A METTL3 PMF1 ZNF174 AREG EPPIN UBE2Q1 MTMR2 ZNF207 IFI35 SUFU BIRC2 TSSK2 NUDT2 MMP14 MAPK10 PPP3R1 HSP90AA1 CASP3 EPS15 PTK7 ZKSCAN4 SERPINF2 PSCA ACTA1 SHPK RAB38 COTL1 KLF6 SNCA SKAP1 EIF4A3 EPHB3 RAD51 STK4 GDF15 RPS6KA1 ACSL6 NR2C2 RNGTT TYRO3 PPP3CC BPI FKBP5 EIF4EBP1 COQ8A RB1 KLF4 CDK2 ING4 TWF1 GATD3 PPP2R1B IL1RN NEDD9 FUS GTF2A2 NFIA HORMAD1 SOX10 GTF2F2 RAPGEF4 DNM2 KRT19 CROT MLLT11 HOXC10 STUB1 PALS1 TBX6 IGSF11 TPI1 PRDX6 PMVK NDRG2 SGK3 MACROH2A1 DLX3 HMGB2 SSX4 RPL28 DCDC2 TPM1 PRSS54 DMPK TRMT10C CRX BASP1 ZNF165 PHKG1 PRKCB ZNF41 MAP2K7 GNA15 ELF4 C1orf174 IPMK TWIST2 EIF4A2 NTRK3 PAK2 PDK3 CHIC2 PDPK1 CEACAM8 HEYL MAX TTF2 TERT RAC1 RERG GLS2 P4HB ATG12 ELMOD3 TAF7L PPARD DNAJA2 CD5L CKMT2 POMK YEATS4 BMPR1A STK38L LGALS7 SGK1 CISH AXL RAP1GDS1 CARD8 AIM2 LDHB TNFRSF11B KRT15 NELFE ZBTB32 STAT1 SYK TLK2 MMP24 TYMS CDKN2C MAP3K13 NICN1 KATNB1 HNRNPUL1 ETV4 PTPN22 MRPL45 TDRD1 DUSP12 PFKFB4 PTGER3 ZNF256 ITGB6 NRIP1 MSH2 PTPN1 MSLN GTPBP1 ZSCAN12 XBP1 IL18 MALL EXT2 TIRAP SSX1 GLRX3 BCL2A1 TXNRD1 RARB CXCR4 AR MMP11 MLH1 ACVR2A FYN TCF12 TIE1 MEF2C HAND1 EWSR1 KAT7 PRPF4 PAK6 SGK2 CSAG1 API5 ETS2 ZSCAN18 ILRUN ASCL1 PRKCH MPP3 ZNF496 SRPK2 MASTL MAP1S ZNF45 IFIT1 CCR5 UBE2I IDO1 ODF2 RAG1 AK9 GAGE2C IFIT5 SPAG4 MAP2K6 FGF13 TULP2 FOS LCP1 TFE3 CAMKK1 STK32A CREB5 STK10 HSPA1A SSX2 RNF38 SET SRP19 STYX PDGFRL UCHL3 PSMD4 DUSP6 RNF40 TPM4 ATF1 HIF3A TENT5D TFPT S100A6 TP63 PHKG2 CDK17 GEM ME2 HMG20B CDK20 ERCC3 HOXC8 MIF ARAF CXCR6 BTG1 TWF2 PSG11 GPAT2 BCL10 PBX3 EXOSC4 IGF2BP3 RBPJ RPL17 PDGFB PTPA HUS1 IRAK4 PRL FGF1 TBC1D5 NEK11 UBE2V1 NME4 ERBB2 IMPA1 ANXA2 XAGE2 PHLDA2 PFN2 SH2B1 PIR TAGLN POTEH RNF6 HIPK4 UHMK1 TMEFF1 ANXA1 ETNK2 CHN1 CAMK4 RIPK1 AURKB ETV6 SNX6 MATN3 CABYR CCT3 PDIK1L SPANXN1 CUL4A TFDP2 GPC3 PAGE1 RPS7 CA1 CCND1 ZNF384 CNOT9 FLT1 PIP5K1B MAGEC1 HOXB13 CD276 MMP2 CAMK1G IL13RA1 PRKAA2 TBC1D2 SMN2 PAX8 RIOK2 H1-2 MAGEA4 ODC1 PSG1 STK32B GNAI2 ELF5 SRSF5 ZBTB25 PLK4 ELMOD1 TIMP3 TTK PSMA6 MTO1 NDE1 ADAM2 MNDA NLRP4 RIPK3 IRAK1 THRB TACSTD2 GSK3B ZNF70 CHI3L1 SPARCL1 CFAP410 LGALS1 PRKX APP SEMG1 ACTL8 RAF1 CHEK1 GTF2E2 ZMYND11 KXD1 TNFAIP8 ABCF3 RPL18A A1BG HSP90AB1 KIT ACTL7B SLC25A6 ARX AHSG SMAD9 LDHA FOXA3 VEGFD KRT14 MYBL2 TAF6L TSSK1B DYRK2 GTF2H1 GNAZ SIAH1 NME5 PFKFB3 SOX2 KLF7 DCT RO60 VCL TXN2 POU5F1 NIM1K MAGEB3 PNPT1 MAGEB6 CSNK2A1 CASP4 GPX1 ZHX2 ZSCAN9 CBFA2T3 NDUFAB1 RAN ACTB PHF11 ETV7 ID2 CCDC33 PAX3 ZNF282 TNFAIP6 GPA33 ARHGDIG PTP4A2 LTV1 LHFPL6 DYNC1LI2 ATXN3 LY96 PTEN NFKBIA XIAP FKBP1B TPTE CCNB1 MAPK12 PHIP RING1 PRKAG3 DUSP18 STAT5A OXSR1 PTPN20 MARK2 PKDCC AIF1 ZKSCAN5 FBXO9 PXN DLX4 UCKL1 LDB1 CDC42 DEK EEF1D TFDP3 EGFR TKT TRAF2 RUFY1 CDC25A SEPTIN5 SERPINE2 CPM BACH1 CARHSP1 CDK19 PCGF2 JUP NFYB HAGHL RPL32 ZBTB16 MKNK2 ANKRD13A STYXL1 TEX14 DCAF12 IL1A MYCBP RARA NAP1L4 NR4A1 MAPK9 ZBTB7B TP53 LRRFIP2 PC MAPK8 RPS6KA4 SMARCD1 APOBEC3G EAPP EPHA10 MYOZ2 PTTG1IP PPIC ZKSCAN3 MITF CIDEB CHMP3 EGR2 MED30 CAPG CDK4 MLLT6 PSMB8 SPO11 LIN28A RPS6KA2 MYCN EEF1A2 BDNF CRADD P3H4 TFEB MUTYH RNASEL STK33 ADD1 MAP2K1 TRIM32 ARIH2 SPDEF WWOX GRK3 FAIM TFDP1 TRAF6 NSF TLK1 NXF2 STK24 WAS COQ8B DVL2 PRSS50 KRT4 SLA MLX NFYA TMEFF2 LYN GRK6 WT1 RBKS MAPKAPK5 AGR2 ARHGDIA PPP3CA CSNK2A2 MX2 STAT4 PIP TADA2A MATK MNAT1 MED21 SRPK1 SPEG RBMS1 IL21R SIX1 SPIC MED4 PQBP1 IHO1 CD96 RPL18 CALR3 CCM2 MAST1 ERG ZFP36L1 AFF4 ZNF354A PIAS2 HLX NMRAL1 RPS2 TEAD2 SPAG9 BOLA3 ZNF593 ZNF276 LAD1 TCF4 CTAGE1 UXT RPLP1 EEF1A1 DUSP4 CHEK2 ATG7 UBA3 MAPK1 FOXS1 NXF2B AURKA DCBLD2 NUAK2 NEK3 SPATA25 PTPN4 CDKN2A ADCK1 MAP2K5 CDK18 ACRBP DEDD NRBP2 CLK1 MED17 EPHA3 PAGE5 CNN1 VEGFB IST1 HTR1D ID1 MIA2 VDR PSMB9 DTYMK TCF21 SOCS6 MRPS30 FOXI1 FAM50B EIF4E MAFG LDHC HIF1A CAMK2G MCMBP DSTYK ABT1 CDK9 KLK3 PAK4 NR1H2 SSX5 POLR1H BTF3 FAP GRK5 PDXK PRKD3 LGMN CYLD CREB1 MED22 ENO2 PPM1A MOB3A TLX2 CDK5R1 BLK CTNNA2 ACP3 EFHD2 GSTT1 TFEC TCL1A FES HPRT1 ZNF202 MAP2K3 ARHGDIB CSNK1G1 NFATC4 CTBP2 NRBF2 AFP NEUROD1 VHL FASTKD1 GTF2F1 ASB1 EZH2 AP2M1 ODF4 SPATA19 CTAG2 CXCR2 RCAN1 PPP1CB OGG1 ACVR1C TFRC RRAGC RPL37A PITRM1 SP1 MAGEB1 MPZL2 PRC1 DAPK2 ACAT2 FTHL17 RFX3 FLCN

Column: Table_1.xlsx-Table4-Unnamed_1; Table_1.xlsx-Table4-Unnamed_57
Caption: Click here for additional data file
Genes (24): GGPS1 RBM46 TSPY2 S100A9 ACTB PTPN20 HMGN5 KRAS IMPDH1 PYCR1 KRT19 NAP1L4 TAGLN TK1 PRDX1 RPA2 CCDC33 NUBP2 CRYAB CCT5 PSME3 TSPY3 ROPN1 MAP2K6

Column: Table_1.xlsx-Table5-Unnamed_1; Table_1.xlsx-Table5-Unnamed_57
Caption: Click here for additional data file
Genes (28): HRH1 TPBG CXCR6 ARIH2 ANKRD13A SH3GLB1 CERS2 CXCR2 PRC1 CCR5 EIF4A3 BRSK1 CKMT2 STIP1 PTGER3 GIPC1 RPS6KA3 CCNB1 ABI1 BTG1 AIFM1 CDK16 PXK CXCR4 CDK8 COPB2 CDK1 ESRRG

Column: fonc-13-1167691.nxml--Candidates_that_have_not_been_found_to_be_reported_in_the_context_of_oral_cancer
Caption: against which we observed significantly increased levels of AAbs. The findings are summarized in **Table 1**  Details of autoantibodies increased in OSCC serum as compared to controlsAAb#NUBP2PTPN20TSPY2TSPY3XAGE4Candidate markers that have been previously reported in oral cancer (positive controls)GGPS1KRASMAP2K6PRDX1PSME3S100A9TAGLNCandidates that have been previously reported in the context of cancersRPA2PYCR1TK1
Genes (14): NUBP2 KRAS TSPY3 RPA2 TSPY2 PTPN20 S100A9 PRDX1 MAP2K6 PYCR1 TAGLN GGPS1 TK1 PSME3
